Paper: PMC9305591
Source: Rummagene, which extracts columns of genes from supplementary tables. Genes are given as human symbols even where the study used another organism, and not in the table's order.

Column: MEC-31-1836-s001.docx-4-Mapped_Gene_Genes
Caption: during the period when the Australian introductions took place; Higgins et al., 2006; Table **S1**  Supplementary Material  Click here for additional data file
Genes (10): CACNA2D3 TRIM28 TENT2 NRXN3 ANKHD1 GRIK2 TRIM25 MYBBP1A CWC27 TGFBR2
